Paper: PMC9395525 (part 3 of 4)
Source: Rummagene, which extracts columns of genes from supplementary tables. Genes are given as human symbols even where the study used another organism, and not in the table's order.

Column: 41467_2022_32691_MOESM4_ESM.xlsx-fig_3d_cluster_markers_table-gene
Caption: of the ‘Seurat’ pipeline30 to identify cell type-specific transcripts distinguishing each cell population (Fig. **1**)  Supplementary Data 1
Genes (1318): TCP1, COPB2, GPR171, ECI2, MPC2, HERC1, RAB27A, GPR82, RAB11FIP1, APEX1, TPI1, CDK5RAP3, ACIN1, TARS1, LMAN1, CD4, SYVN1, FOXO1, BRCA2, HLTF, PYHIN1, PTGDR, PSMB8, HYCC1, PSMD14, TPX2, HUWE1, H3-3B, MGAT4A, ITGB2, DDX21, CLDND1, CSF2RB, NCAPG2, CANX, SENP7, SUZ12, SPATS2L, ZNF367, SLC25A40, ARHGEF3, POLR2K, HDAC2, CCL4, FERMT3, HDGF, BIN2, GTF3C6, TAF1, NEDD9, NDUFS3, DLD, XAF1, LAPTM5, SEC11A, KLHL9, PDLIM1, PHF3, ARHGAP9, COMMD3, ARHGAP45, SMC3, PARK7, POLR3K, NRM, ACTR2, FTL, KLHL5, KPNA2, ATXN10, CMC1, MTHFD2, GNAQ, TOR1AIP1, PSMA1, STARD7, SRSF7, SUMO1, INPP5D, HLA-C, SLC16A1, KDELR2, FER, YWHAE, TMX1, SNRPD3, HSPA5, PPT1, ZBTB4, TPD52, MPC1, NOTCH2, CD8A, STRBP, KAT2B, SLA, HLA-DQB1, FYTTD1, MBD4, RPS5, FGL2, LRRCC1, BRCA1, HELLS, AP1S2, ABCE1, MAP3K7, KLHL6, CD44, FAM107B, TAOK3, APC, PDK1, RSRC2, CORO1C, ATAD5, CNOT6, GYG1, TACC3, CDK2AP2, SHCBP1, ACAA1, CD2, ADK, WDHD1, API5, BRIP1, CCT5, ERN1, H4C3, PKM, RNF111, JMJD1C, CASD1, TALDO1, BCL2, SUMO3, NR1D2, LSM3, ANKLE2, ARL8B, TRIB2, SYTL2, KLRC1, ALG5, PCBP1, NFKB1, PKN2, COMT, RASSF5, SWAP70, CD8B, ATP8A1, NCAPG, FN3KRP, ATP10A, CD81, XRCC5, SDCCAG8, TSN, OSBPL11, PSMA5, MGAT5, NDUFB9, REV1, MAP3K1, ATP5PF, CRYZ, NBN, ZNF217, PRPF8, BMI1, SEC24D, HNRNPAB, ZNFX1, CD74, PSMC6, MAF, PTP4A1, AHR, BARD1, HLA-DMA, MPHOSPH9, BCL7B, ATG3, RSRP1, C12orf75, ZWILCH, ABCB1, RCOR3, TRIM44, MELK, PTPN12, PTMA, IMPA1, MYO5A, KAT7, UBE2T, HERC3, GIMAP6, IFI44, TMEM123, PRR11, SNTB2, LRRK1, CMIP, UBE2J1, CIAO2A, KDM2A, ATAD2B, BCL11B, HMGCR, TMEM168, TFDP1, RANBP1, ANXA5, RRM2, PSMA4, UQCRH, RB1, CDCA7L, SNRNP27, CYFIP2, TAP1, ACER3, YBX1, HSP90AB1, PLXDC2, SMAD5, WRNIP1, CKS2, CRTAP, CAND1, MED13L, CHMP3, BMPR2, SPINK2, SELENOP, SMCO4, VIM, HINT1, MYL12A, AP3B1, ZNF638, MAP4K5, CHUK, SAXO6, SORL1, TRNAU1AP, RCN2, PAK1, SUGP2, STK26, ZFP36L1, ITGA1, GTF2F2, PSME2, NUP42, MKI67, RAN, POMP, CD160, HMGN1, TSC22D3, DYNLL1, WDR48, CAPZB, DTYMK, FCGR3A, ZBTB44, ODF2L, NKG7, HMGXB4, CASP8AP2, DYRK1A, MCM6, PLSCR1, SDF2, CNTLN, PRDX3, HNRNPA2B1, PTTG1, PPP2CA, ATP10D, ARPP19, RESF1, STARD4, CDH17, PRF1, HNRNPF, ABLIM1, CCNA2, UBASH3B, MMS22L, CMTM6, PAFAH1B1, EDRF1, CD63, UBB, IFNAR1, CYRIB, LZTFL1, ICMT, CD2AP, RAB11A, SERPINB1, CCNG2, ACYP1, DARS1, PRPF40A, SEMA4D, RPL32, HSPA13, TNPO2, SLC4A10, EEF1E1, COTL1, GEN1, UBQLN1, HLA-DPB1, REV3L, PPIF, FTH1, YWHAH, NCOA6, HPF1, FOSB, ZNF706, STAG2, COX11, DBF4, TXK, YWHAQ, RECQL, LARP1, PPP1R7, MEF2A, DNAJB11, LPIN1, RNF34, HADH, TANC1, LAMTOR1, APOBEC3G, ILF2, ATP5F1C, SUMO2, AKT3, EVL, CCDC141, TYMS, EZR, QKI, GINS2, CUL5, SLC39A10, GNG5, CMAS, SRSF3, FCER1G, MBP, CYCS, JPT1, CCDC50, KRT86, NOP56, IRF8, PTEN, HSD17B4, RPL9, WDR11, BOD1L1, ADGRG6, TLK1, LRR1, TTC39B, BTBD7, RPA2, ARPC2, MAD2L1, IDH3A, MCM4, DRAM2, ATP5F1B, CCDC117, PPIP5K2, MCM7, BRD2, CD48, INPP5F, CDK13, AFG3L2, USP28, PSMG1, TXNIP, RAB4A, RAD21, SMURF2, SKAP2, USP47, APBB1IP, CARD8, RBBP8, CCDC66, MEX3C, ZBTB1, RHOQ, IPO5, CTSB, CENPP, DIDO1, KIF20B, PLAGL1, CYRIA, PRPSAP2, ACSL3, NAP1L4, FYB1, MANEA, PLEKHA5, PPM1B, ADAM10, NONO, NCOA1, MTMR3, BTN3A2, NASP, PNISR, LST1, POLR2G, PRIM2, SS18, DENND5A, SQLE, SATB1, TMEM70, SSH2, ABI2, PCMTD2, VDAC3, PIAS2, STARD3NL, GDAP2, HLA-DRA, RMP64, HIPK2, EZH2, CRIM1, CD84, UCP2, RPL38, HCST, MTCH2, KNL1, KLRF1, HSPD1, TENT5C, EML4, DOCK5, MAN1A2, MRPS21, DAPK2, LDHA, ID2, TAF1D, PARPBP, NXPE3, GUSB, CPA3, ATF4, ALG8, LYZ, PAG1, APMAP, XBP1, SNX3, RNF168, RAB7A, ITM2C, SPECC1, TRIO, SAAL1, TUBB, PSMB1, STMN1, ATM, RAD17, PDE7A, STAT1, SLC12A6, HSP90AA1, RACGAP1, CD3G, SMC2, NCAM1, EIF3D, MS4A2, ZBTB20, FBXO5, ANLN, UBE2E1, IKZF3, SF3B2, PDHB, DNMT1, ATP5PB, RTKN2, CHD4, NHERF1, FBXO11, CDC40, SLC25A3, NLRC3, LYN, ECH1, RALBP1, CYB5R3, ADIPOR2, RCBTB1, HMGN3, IQGAP1, FH, ZDHHC21, HNRNPH2, HSP90B1, ATP5MC3, SEC14L1, PHACTR2, AK2, CAT, ANP32B, APOBEC3C, IFITM2, ANKRD26, CBLB, SMIM19, RAB3GAP1, PSMD7, PRNP, CYB5B, SNRNP25, CLTA, SNAP29, NDUFB1, TIMELESS, ARHGAP19, CEP295, RFC4, SRP72, PSIP1, KPNA6, DOCK10, HERPUD1, SUB1, VAPA, COX6C, MTHFD1, MAP2K1, CNOT8, CLTC, ARPC3, CEP83, KHSRP, NUCB2, MCL1, METTL9, RBPJ, DUSP6, PLXNC1, MCMBP, TOP2A, DONSON, CEP57, SNX14, NUP155, FNDC3B, RAB30, LCP1, ESCO2, PCNX4, UBC, ATP8B4, DUT, TRA2B, SNU13, RUNX2, REEP3, STMP1, RTCB, PPP2R5A, RPL14, EPB41L2, LYST, SEL1L3, TYROBP, PTPN4, DESI2, COX7B, ZWINT, NOL11, PSMD1, EMC4, KNTC1, OAS3, BLOC1S6, AKAP9, ATP5PD, NIN, INPP4B, TBCB, SAT1, RHOG, GNLY, KCTD12, MCM2, RCAN3, NUDT21, ARFGEF1, SSH1, DCK, BUB1, UBL5, CERS6, METAP2, OSBPL8, CD101, GZMK, ZGRF1, POGZ, MAPK1, NUCLEOLIN, SUV39H2, SRP14, OXCT1, RGS10, TMX3, DYNLT3, MTPN, SLFN11, DDHD1, NCBP1, SERF2, LNPEP, RAB14, MASTL, ACTG1, SENP6, CXXC5, SEC61B, OGFRL1, CCDC88A, PRKACB, DEK, SERBP1, PDE3B, PFN1, NOL8, RUFY3, RPS6KA5, ARL6IP1, TCF3, BMP2K, GGCT, TNRC6A, SRRM2, TUBGCP3, BTF3L4, HAT1, BIRC2, HSPA8, MRPL42, POLA1, NUDCD2, SRM, SRGN, NMT1, SRP19, SH2D1B, VOPP1, NOL4L, SEC23B, EGLN1, SMAP1, YTHDF3, TBCA, WDR26, ANXA1, RBBP7, CHD9, SEC24B, CD247, NF1, FANCD2, PITPNC1, PPP1R15B, MAPRE1, HLA-DQA1, PHTF2, UBR7, MACF1, GFPT1, EIF3A, HNRNPK, UBE2E3, CFL1, COX8A, RPL11, ALOX5AP, DERL2, ECT2, MRRF, CLOCK, HNRNPA1L3, RDX, TUG1, PLK4, NDUFA1, KRAS, ATP5F1A, ELOC, DCP2, PAN3, HDAC9, CALCOCO2, LDHB, ARHGAP11B, TIFA, GSTO1, SH2D1A, SLAMF6, BLM, HLA-DOA, PTPN2, ARF6, COX20, SEPTIN11, PAXBP1, FBXL4, MEF2C, LYSET, KLRD1, STT3B, CENPN, NCAPD2, VPS50, KDSR, ZEB2, KIF18A, TTN, RRM1, SAR1A, TPT1, EAPP, FBXO46, RBM12B, DNAJC8, CHMP5, TOPBP1, PDIA3, LTA4H, SYNE2, ASPM, PCNA, CDK4, PLEK, DPYSL2, NAA25, CCDC18, KLRC2, UBA3, EIF2S2, KIF14, SAFB2, TBC1D9, CPAP, SMC6, CHD7, RAD51AP1, PIH1D1, CEP170, FANCI, ACTB, PEX1, PGD, CELF2, WDFY1, VKORC1L1, LAP3, FAM3C, PGK1, ATP2B1, BASP1, PPIA, CEP95, TMEM87B, NMT2, SRSF10, YWHAG, CCT2, JARID2, MCTS1, UBA1, PPP1R9A, GALNT1, PDS5B, LDLR, RBBP4, MZT1, COX7A2, PRC1, IL7R, EFHD2, KRIT1, TXN, CCP110, RPA3, ANP32E, C1GALT1, SSRP1, IRAG2, DNAJC9, TET2, PTPN22, HMBOX1, ZFAND5, EEF1B2, MAN1A1, CKAP2, RNF125, TOX, CHST12, ETV6, RFC5, GNPTAB, PLAAT4, CCNB1, RFWD3, PSMB2, CACYBP, PDIA6, NUCKS1, CTDSP2, NDUFA5, GNAI2, TGFBR1, STK38L, SFMBT2, TMEM68, AGPAT5, CD226, IL18R1, JAK2, MDH1, SLC25A5, AEBP2, TCF7, DZIP3, OSTC, GINS1, GOLGA8A, FANCL, CLINT1, ZNF791, MORF4L2, PIK3C3, NDUFB4, LYPLA1, DST, EIF3H, SPOCK2, PARP1, SCML4, HMGB1, ANKRD36, COPS3, RAB2A, AOAH, HMGCS1, LCORL, NUMB, GLO1, CD200R1, HPS3, ARPC5, ZNF721, MYD88, TANC2, ARCN1, KDM5B, HSPA4, HLA-DMB, SP140L, TOGARAM2, PAPSS1, HOPX, HAUS6, UQCRQ, SMC5, DGKA, CCT3, AKNA, RPAP3, SRSF2, HNRNPL, REST, MALT1, TCF19, NSD2, PPCS, GIMAP7, SPIN4, CCDC14, STK39, SPCS3, NEMF, PPP3CA, GFM1, IL2RB, CDC7, NUSAP1, LPP, POLD3, TUBB4B, TNFRSF17, GRN, NAA20, RALGAPA2, PNRC2, N4BP1, FGR, LIN54, MAML2, WEE1, GOLGA8B, HLA-DRB1, KIF22, UBXN7, TC2N, NDUFB3, KLRB1, NCOR2, TUBA4A, RBMS1, MSH2, PIP4K2A, CEP152, SF3B3, RMI1, EXOSC9, TUBA1C, CD69, NUP37, SMC4, BTG3, ADAM17, CXCR4, HNRNPR, NUP205, MRPS23, HLA-DPA1, CCL5, FANCA, IKZF2, ODC1, PPA1, RMND5A, GPR34, ITGB1, AKR1A1, FOS, OSTF1, MRPL18, CD46, SREK1, AGO2, USP48, GZMA, EIF3M, MFSD1, ENTPD1, PCID2, MRFAP1, HMGB2, PRPS2, ELK3, VAV3, RPLP0, DHX8, ARHGEF12, MMADHC, NPM1, PHKB, PPP1CC, NMD3, CYB5R4, DIP2A, PRKD3, FBXO21, BCAP29, TTF2, ZKSCAN1, IVNS1ABP, ACO2, MYBL1, NRDC, CLEC2D, TUBA1B, PGM2L1, SLC38A2, CAPZA1, LITAF, KLRG1, GCA, APLP2, H2AX, SEC24A, RHOA, TIGIT, UTP18, ZNF644, BAZ2B, EIF4EBP2, AHNAK, TAF7, EPAS1, TSPAN5, ACADM, CENPE, RPN2, FAM111A, WASHC4, PRDX1, NCOA4, AUTS2, RASA2, FIGNL1, CLNK, CWF19L2, H2AZ1, KIF11, PLCG2, CIP2A, SH3BP5, UTRN, MCM5, CHD1, ITM2B, ZNF609, PPP2R5E, ITGAE, DHX9, ADAM8, CENPU, OAT, STK17A, SLC1A4, SMARCC1, RFLNB, PRKCB, NDC80, CKS1B, HMMR, ATAD2, VPS53, MAP3K5, GSE1, IL1R1, CLPX, BRI3BP, NUP107, KLHL20, PPM1L, SOS2, MRPS35, NDC1, CCNDBP1, DLL1, AAK1, CENPF, CPNE3, DENND4C, MFF, SGO2, UQCRFS1, MCEE, ALDOC, ARHGAP5, SIK3, GNG2, SRSF5, SF3B6, RAC1, TBL1XR1, SLC7A1, DENND11, NRIP1, DCTN6, GDI2, ZCCHC7, UBE2A, STOM, GTF2A2, LARP4B, ETS1, RPS12, PREX1, LSM5, EIF4A3, HACD4, THEMIS, ENO1, HDLBP, MANF, DAAM1, UBE2C, MOB1A, GLRX5, CDC123, GMNN, AKAP17A, MCTP2, KDM4C, STX7, SET, CPSF4, KIR2DL4, NIFK, TSLIG3B, AKR1B1, ATP6V0D1, NAP1L1, CCT8, TMPO, TIAM1, CIDEB, PLEKHB2, GORASP2, MYCBP2, NUP58, CDC50A, CKAP5, USP34, SERTAD2, CYTIP, SYTL3, PHB1, RBM3, UNG, RAD18, MKRN1, LTB, PIK3AP1, CD96, ANXA7, LSM6, CLEC2B, DSN1, BIRC3, LUC7L, RAD23B, SPTLC2, ADCY3, SLBP, KCTD5, CHCHD2, HPRT1, TMEM258, GFOD1, HELZ, RUNX3, MAN1C1, DNAJA1, NET1, KIT, PSME3, SECISBP2L, BZW1, RASA1, ANP32A, AZIN1, MIS18BP1, FEN1, CDCA7, MLXIP, VPS35, TLE1, S100PBP, SSBP2, ANXA2, RNF130, ADARB1, NCALD, SYNE1, POLQ, FLI1, ARHGAP11A, ZNF326, CIT, IDH2, UBQLN2, ANKRD12, PRELID3B, SVIL, CENPK, PARP2, MSH6, SELENOS, NARS1, CTBP2, PSMA3, MACROH2A1, DNA2, IFI44L, PAICS, NIPBL, CLSPN, ERH, NDUFS2, CBFB, TMED8, BUB3, RORA, CD38, NUF2, KHDRBS1, SMC1A, CDK1, MYL6, BLMH, MAPKAPK2, MDH2, KMT2C, PSPC1, CHEK1, CDIPT, MRPL57, LASP1, BUB1B, IQGAP2, SPG21, MRPL13, H2AZ2, METTL14, TBC1D31, RFC3, RPL34, SRP9, ADAM28, CSTF3, USP37, SKA2, CYSLTR1, ADAMTS17, GMFB, USP1, NPC2, DENND1B, PTCD3, POC1B, PRMT3, SLAMF7, GAPDH, ADGRE5, PPP1R8, ZDHHC20, SEPHS2, CALM2, SNRPD1, PCLAF, SUN2, GGH, CSK, PCYOX1, RPLP1, MARCHF1, SPOPL, SIDT1, CDC23, DTL, VDAC1, SACM1L, MDFIC, APIP, EIF2AK1, RYBP, PRDX4, CST7, CSE1L, TCF4, ZNF22, SLFN5, COXFA4, RBL1, CCT6A, PHB2, THOC1, PCDH9, MCM3, POLE2, PDIA4, SDHAF2, SBNO1, CBX3, ZBED4, SNX10, PSMG2, SKIL, ATP1B3, ACTN4, SARAF, PRKCH, TMEM14C, CYB5A, ZC3H4, SAMD3, PLAC8, FOXP1, SPINT2

Column: 41467_2022_32691_MOESM4_ESM.xlsx-fig_4c_cd4_cluster_markers_tabl-X; 41467_2022_32691_MOESM4_ESM.xlsx-fig_4c_cd4_cluster_markers_tabl-gene
Caption: of the ‘Seurat’ pipeline30 to identify cell type-specific transcripts distinguishing each cell population (Fig. **1**)  Supplementary Data 1
Genes (250): ITM2A, TPT1, GLCCI1, ARL6IP1, PYHIN1, ZC3H7A, LEF1, RBL2, WNK1, IL32, PJA2, DCP2, SPTAN1, CALM1, NSD3, CBFB, RPRD2, DDX24, AFTPH, UTRN, PAIP2, RNF19A, SESN3, PTPRJ, SNU13, MBNL1, SARAF, PTK2B, ABLIM1, ZNF292, RYBP, SP4, SAT1, ACSL4, SYTL2, TRIM14, ZFP36L2, RAP1A, GBP4, TIGIT, TANK, EID1, IPCEF1, MCL1, PKM, MAST4, MAT2B, WDR1, CCL5, PPP1CB, CCDC91, TRIM22, H3-3B, GBP5, SMURF2, NFKB1, ZFP36L1, CD28, FAS, TNIK, ERN1, AKNA, VOPP1, SORL1, DDHD1, CNIH1, H2AZ1, PHACTR2, TNFAIP8, USP15, DZIP3, SH3BGRL, ZBTB38, NRDC, PIM2, ATXN2L, TET2, PDE7A, TC2N, SAMD9L, RNF213, NF1, PBXIP1, STAT1, ENO1, TRAF3, ITM2B, SUZ12, G3BP2, MAF, PELI1, ASCC3, CD99, CD48, WSB1, TNFAIP3, CD74, SOD1, UBE2H, ATP5F1E, PPP1R16B, OAZ1, PHTF2, SERBP1, CYRIB, IFI16, MGAT4A, TMEM123, SUB1, HLA-A, QKI, N4BP1, CDV3, IREB2, TLK1, TGFBR2, EZR, FOXO1, IKZF2, STT3B, ATP2C1, DGKA, LBH, LIMS1, PPP3CA, RPS6KA3, IL2RB, TNRC6A, NIBAN1, SPOCK2, MIB1, CAB39, YWHAB, TBC1D4, HNRNPR, TMSB10, LDLRAD4, CLDND1, ELOVL5, CD247, TGOLN2, NR3C1, MDH1, SMC4, ATP13A3, NFAT5, RAC1, SCML4, ARPP19, FKBP1A, LYST, EPSTI1, MAP3K1, TTC39C, ENTPD1, PARP1, MSI2, SYT11, TFRC, IL7R, JMJD1C, HSPA1A, ATP5F1A, NRIP1, SMS, ATP5MC3, ITGA4, COTL1, CAMK4, DGKH, RPLP1, ACIN1, NAP1L4, UBE3C, ATP2B4, BRK1, UGP2, HSPA8, SRP54, VAV3, STAM, HNRNPLL, NABP1, ZNF638, GABARAPL2, STOM, SH2D1A, CD84, CD4, PARP8, UBE2K, IL6ST, PPP1CC, NCOA1, TULP4, AHNAK, SMAP2, SRGN, RNF115, YTHDC2, TOX, TRPS1, ARPC1B, LCP1, MBD2, MAP3K5, RBMS1, AGFG1, AKAP13, GAPDH, ANP32A, CTSC, CUL3, KAT2B, MALT1, ARHGEF12, HNRNPC, ATP5MG, BIRC3, PTPRC, IKBKB, DYNLL1, THEMIS, TPI1, ITGA1, UCP2, GBP2, CFLAR, CASK, SIRPG, CLIP1, DDX3X, ANKRD10, LZTFL1, SLA, RBPJ, UBE2N, SUMO2, SP140, ANXA1, PDCD4, RUNX1, NDFIP1, PSME4, CIRBP, SLAMF1, SQSTM1, SLC25A3, RPS27A, RASGRP1

Column: 41467_2022_32691_MOESM4_ESM.xlsx-sfig_3d_MCs_cluster_markers_tab-X
Caption: of the ‘Seurat’ pipeline30 to identify cell type-specific transcripts distinguishing each cell population (Fig. **1**)  Supplementary Data 1
Genes (584): CBX6, KIAA1549, CPPED1, LPCAT2, EFHC1, FAM135A, CCNG2, RPS24, ADAM28, UBL5, CDC42, FOSB, PRKCB, PDE7A, PNRC1, MCCC2, PKM, XBP1, PSEN1, UCP2, RHEX, RUNX1, ALAS1, TPSAB1, TBC1D8B, CSMD3, CAMK2G, SPTAN1, DOCK8, RGS10, CTSG, EEF2, EGR1, COL6A3, SYNE1, LTAP1, PRRG3, NSMCE1, EVI2A, SLC18A2, HNRNPH3, TMEM230, CERS2, DAPK1, KANSL1, HLA-A, DIS3L, DENND4B, RBX1, FRY, ZBTB44, HECA, CALM2, CCDC141, MORF4L1, ATG4C, MEF2C, ANXA4, IL2RG, NFATC3, HACD4, NFKBIZ, RNF115, RPL19, SFMBT2, LCP2, GALK2, RC3H2, TMEM50A, PHKB, SERPINB6, LIF, ABHD1, NR2C1, TGS1, TIA1, CHMP3, ASAH1, AHNAK, ERLIN2, LMNA, ANXA1, KDM6A, TPI1, GCSAML, YBX1, HSPA8, FBXL20, B2M, DLG1, ZMAT2, UHRF2, PRNP, CCT6A, MYL12A, TDRD3, FLRT2, RPS12, RDX, BEX4, IL18, ARHGEF6, RBM8A, MEMO1, IDS, SRGAP1, MAGED2, ARHGEF40, MAPK1, MYL6, FNDC3B, STK3, EVI5, NMT2, PRKACB, DNAAF9, CPM, PLIN2, CD84, TNFRSF21, RPS6, TLN1, SMC2, LCP1, MANF, XPNPEP3, PDE3A, ZNF480, MAN2A1, EIF4A2, LAT2, LAIR1, SP140L, KCNQ1, AHR, PCDH9, NCSTN, RGS13, NCOA1, CNBP, CTCF, SELENOP, TGOLN2, INPP4A, SMC3, FCER1A, ZNF26, SORT1, C12orf57, HLA-B, UBAP2, FADS1, SLC25A5, ADAM12, ANXA5, CAMTA1, CBL, HS3ST1, PRKAR1A, PIAS2, WNT2B, TGFBR2, CD82, MAOB, ARHGAP25, EPAS1, KDM5A, SLTM, PLAT, RSU1, DYNLT5, EMB, HLA-DRB1, ARHGDIB, RAB27B, ITGA1, MACF1, SP100, TXNRD1, UBC, STIM2, BARD1, FOXP2, IRF2BP2, CASP8, CTTNBP2, LMAN1, RPL8, DIP2B, OXA1L, GLUL, VCP, ACADM, MAST4, CLIC1, PTGS1, SGPL1, HLA-E, BIRC2, GPATCH2L, VAPA, HLA-DPB1, RICTOR, FNTA, CMPK1, N4BP2L1, RAB7A, PYROXD1, ADCY7, SAMSN1, NHERF1, SIGLEC6, SLC8A3, HIPK3, FBXL5, LGALS3, TPSB2, RHOA, WDR26, SMC1A, VPS13A, DOCK7, UBA7, PHF20L1, NASP, CLASP2, FAM217B, PSMG2, PIK3R6, STX17, SARAF, TNS1, CASP4, PAN3, PIK3C2B, NLN, PEBP1, RBMX, MAGI2, EIF4G2, RPL5, PRDX1, H3-3B, AGAP1, STK26, PPP3CB, SLC45A3, RAP1B, DENND11, SLC2A3, HPGD, RPL15, KCNJ6, LITAF, RPL34, DHRS7, VIM, SLC38A1, ABCA5, BCAP29, SLAMF7, HDC, ANTXR2, PRAG1, KAT6B, KCTD20, CSTB, NFKBIA, UBE2D2, VWA5A, RPS3, RTN4, CFLAR, ZFR, IDI1, SREBF2, ZNF43, ALG6, HMGB1, FDFT1, BTG1, RAD17, SFT2D2, HNRNPA1, TMEM176B, SQSTM1, FOS, MAPKAPK2, FBXO42, PEX1, CMA1, SLC8A1, BCL11B, DUSP2, ACTN4, APLP2, EIF3F, ADA2, CALM1, ATXN1, DNAJB1, INTS8, GTF2H5, LTA4H, SPART, IPCEF1, NIPSNAP2, SLAIN2, PAPOLG, CD53, ANK3, IPO7, RAB32, VWA8, DISC1, PIK3IP1, IKBKB, HIGD1A, TBC1D5, KCNMA1, RALGAPB, ESYT1, NPAT, HPRT1, COTL1, MZB1, NEB, WIPF2, PRDX6, GREM1, SERPINB13, RORA, NSFL1C, DUSP1, ENPP3, DNAH7, CLOCK, SNX19, MAP1LC3B, ABI3BP, CD74, ARPC3, TXNIP, CACNA1A, SATB1, CBX7, DPP8, MGAT4C, DCTN5, TRPM3, TESPA1, LPP, CRYZ, BACE2, ITM2B, ATP8A1, CNOT6L, NCKAP1L, SH2B3, SOAT1, SEPTIN7, FOXO1, OSBPL8, TOMM20, TMEM219, LEO1, LAPTM4A, VAT1, MARCHF7, PHF21A, TRIO, MBD2, CAPG, HNRNPH1, GALC, MLPH, HIGD2A, SSR4, ADRB2, ZNF493, DDAH2, RBM6, WDR3, CD200R1, JCHAIN, CD59, PLCG2, SIPA1L2, PHF10, MON2, RARS1, RPL23, RPS13, PROCR, CAPNS1, KRT1, ERGIC2, DDX3X, LMO4, NCOA4, ENTPD4, ACTB, CLN5, NKD1, ZNF605, TAF1, PSMD11, NR4A1, SEC11C, CXCL16, ACACA, PRPF38B, HLA-DPA1, OAZ1, RACK1, CACUL1, LDLR, STX3, BMP2K, STAT1, ZEB2, SF3A1, ILRUN, PDIA4, AVL9, BAZ2B, ITGAM, RAPGEF2, CAVIN2, BHLHE40, UNC13D, TANK, ST13, SIGLEC8, MRFAP1, CD9, RAD23B, TUBA1B, KIT, GPR65, CD99, PTP4A2, DNMT3A, COL1A2, CDK6, PRKX, HSP90AA1, ALOX5, RPLP0, DDX17, CCNI, RIC8B, FTL, GABARAPL2, NDE1, FREM1, LYZ, GNAI1, AKR1A1, PTGS2, RPL7A, SAMHD1, ZNF22, CEP85L, MS4A6A, SCOC, DAAM1, CD44, STAT6, SLC25A3, LRRFIP1, ARRB2, CHURC1, ELF1, USP42, SLC46A3, OARD1, INTU, LAPTM5, PBX1, ZBTB35, SOX6, PCLO, FER, DENND4C, SCN7A, DCTN4, WDR45B, MBOAT7, HNRNPK, HNRNPUL1, ANXA11, CADPS, C1GALT1, NTRK3, AKT3, MAPRE1, RYR2, CD37, NUP155, RGS1, TMEM161B, CYB5R3, FTH1, PLCB2, TNFSF10, ENAM, MAVS, JMY, FAM114A2, RPS27A, CTSD, TAP1, MANEA, GPR155, PRKRA, ZNF275, IL4R, TARBP1, SH3BGRL3, CLEC2D, PFN1, PTMA, TMEM273, ACO2, CPEB3, ID2, PDK1, VRK1, MACIR, RPL37A, NDUFS1, RBM25, SLC30A7, DDX5, NTRK2, CNPPD1, TRIM22, ZNF562, TMBIM1, NF1, ZNF585A, XIRP2, MCL1, VCL, CACNB4, SPATA13, HIF1A, CEP78, SLC25A6, IL18R1, PTPRE, TMSB4X, SRP14, HSD17B11, SLC43A3, MBNL2, ELOVL5, ZBTB20, SORL1, AKAP17A, RPAP2, FCRL5, MXI1, LPCAT3, HINT1, MIS18BP1, AHCYL2, IFI16, PALB2, SYNE2, PCBP1, RPL11, PIGM, CSF2RB, PROS1, HDLBP, TCEA1, KLF6, PPT1, RAC2, RASSF5, DPM1, HLA-DRA

Column: 41467_2022_32691_MOESM4_ESM.xlsx-sfig_3d_MCs_cluster_markers_tab-gene
Caption: of the ‘Seurat’ pipeline30 to identify cell type-specific transcripts distinguishing each cell population (Fig. **1**)  Supplementary Data 1
Genes (605): CAMK2G, TLN1, MCCC2, MAPKAPK2, PLAT, SLTM, HSP90AA1, SNX19, EIF4A2, AVL9, RPL19, PHKB, HINT1, STK26, PYROXD1, RAPGEF2, NCSTN, EIF3F, IL33R, KIAA1549, FOXO1, CD44, SREBF2, RPS6, GALK2, SLAMF7, CPPED1, LPP, IPCEF1, KCTD20, MORF4L1, SRP14, NPAT, PRKCB, TMEM219, NUP155, SLC18A2, ACO2, IL18R1, PSMG2, LPCAT3, LYZ, CNPPD1, DENND4B, ZNF480, TBC1D8B, MACF1, RPS3, ALOX5, MAPRE1, KDM6A, RAP1B, ACSL4, ZBTB44, PRRG3, ZNF493, LMO4, FNDC3B, CD74, CAMTA1, PPP3CB, STX3, SP140L, ACACA, NSFL1C, NFKBIZ, WNT2B, HLA-E, TUBA1B, FAM217B, JCHAIN, FOXP2, SEC11C, STK3, SLC46A3, LGALS3, SRGAP1, GCSAML, RAC2, KDM5A, GABARAPL2, CFLAR, AHCYL2, CALM1, NKD1, AKT3, HLA-A, RORA, UBC, FTH1, FBXO22, AGAP1, HNRNPH1, FER, DIP2B, SF3A1, SAMSN1, ZNF22, AKR1A1, RDX, MRFAP1, LTA4H, MAST4, CTSG, ABI3BP, FNTA, HPRT1, PCBP1, ADAM12, CTTNBP2, CLIC1, WDR3, SSR4, SLC30A7, PRKAR1A, ACTN4, KIT, VCP, MLPH, CSMD3, NF1, EVI2A, ARHGEF6, IL4R, RPS27A, MCL1, RHEX, SIGLEC8, FADS1, DUSP2, IL2RG, HNRNPUL1, SGPL1, ZNF43, PBX1, DDX5, ENAM, GALC, SPART, LAT2, PSEN1, PAPOLG, MBD2, ADCY7, DENND11, INTU, CMA1, ELF1, TCEA1, RPLP0, ZNF26, PLIN2, TNS1, PHF10, NCOA1, WDR26, USP42, SYNE2, DNAJB1, FAM135A, WIPF2, FKBP11, RBM25, CPA3, RPAP2, CCDC141, MS4A2, AHNAK, LCP1, MZB1, UBB, ELOVL5, DNAAF9, PHF21A, NFKBIA, LAPTM5, CD53, NEB, TMEM161B, TMEM176B, PRDX1, ZNF562, SP100, BCAP29, SORT1, CASP8, COL1A2, NDE1, DLG1, LMNA, ANXA11, NR4A1, XIRP2, WDR45B, SPTAN1, KCNJ6, IDS, INPP4A, SATB1, TPSB2, TARBP1, SIPA1L2, EEF2, BEX4, LIF, HLA-DPA1, SCN7A, SFMBT2, RBM6, HDC, CNBP, ARRB2, VPS13A, CERS2, MYL6, OAZ1, EFHC1, ABI2, DDX3X, ZBTB20, PCLO, PTGS2, TRPM3, DNAH7, SH2B3, YBX1, LAIR1, NTRK2, ZNF585A, IRF2BP2, ADAM28, HNRNPA1, RPL37A, PRPF38B, RAB27B, JMY, FOSB, PCDH9, FBXL20, BAZ2B, SLC25A5, CAVIN2, BACE2, UCP2, SFT2D2, LPCAT2, MS4A6A, CHMP3, SORL1, MAOB, FREM1, ZEB2, TOMM20, RPL8, RPL15, LEO1, PRNP, DPP8, PTMA, EVI5, MXI1, TIA1, CSTB, VRK1, CDK6, PTPRE, KLF6, DNMT3A, PROS1, SCOC, FAM114A2, PTP4A2, COL6A3, ZNF605, VAT1, TNFRSF21, SOX6, DCTN5, ITM2C, RNF115, KCNQ1, GNAI1, PNRC1, CCT6A, STIM2, CSF2RB, RTN4, MARCHF7, ZBTB35, PIGM, KANSL1, UNC13D, NLN, ARPC3, ATXN2, IFI16, ANXA1, KCNMA1, B2M, RPS4X, TXNRD1, SELENOP, FCRL5, CD84, RPS12, GREM1, CYB5R3, DUSP1, ATXN1, TGOLN2, RGS1, VAPA, SPATA13, ITGA1, OXA1L, RSU1, PDIA4, FBXO42, RC3H2, DHRS7, DOCK7, MIS18BP1, CBX7, ZNF275, RALGAPB, INTS8, NSMCE1, RPS13, CNOT6L, HMGB1, HPGD, DPM1, ID2, GTF2H5, MACIR, SLC38A1, MAGED2, GPR155, ANTXR2, SLC8A3, UBA7, TMEM230, MBOAT7, SQSTM1, UBE2D2, LCORL, TMSB4X, MANF, STAT6, HACD4, PRKACB, CD59, BMP2K, HPGDS, NIPSNAP2, TMEM50A, DAPK1, ATG4C, PIAS2, SRGN, IDI1, ENTPD4, MAN2A1, CLASP2, VWA8, PKM, RAB32, GPR65, TPI1, RGS13, RICTOR, ANXA5, NTRK3, DYNLT5, DIS3L, DOCK8, IKBKB, LRRFIP1, TDRD3, DCTN4, PDE7A, N4BP2L1, SARAF, LRTM3, ALG6, RARS1, UBAP2, DAAM1, HIGD1A, ITM2B, LDLR, HNRNPH3, EPAS1, HIF1A, CAPG, MON2, PLCG2, TGS1, PPT1, ILRUN, NCOA4, ACADM, CLOCK, ESYT1, COTL1, ATP8A1, XPNPEP3, TESPA1, CD37, TIMP3, PIK3R6, AHR, FTL, CACNB4, CXCL16, RPL11, TRIM22, ACTB, TMEM273, PAN3, HSD17B11, HIGD2A, SOAT1, AKAP17A, RBMX, NR2C1, SLC25A3, SYNE1, UHRF2, NCKAP1L, RPS24, NMT2, TCF4, ABHD1, ANK3, SLC25A6, ERGIC2, PEBP1, HLA-DPB1, CASP4, RPL5, FDFT1, ABCA5, TXNIP, EMB, CD63, RAD17, FCER1A, CCNI, CTSD, BTG1, STX17, IL18, RGS10, RBX1, PRAG1, BIRC2, TANK, GPATCH2L, RHOA, XBP1, RPL23, CACUL1, CMPK1, PLCB2, UBL5, CACNA1A, ARHGEF40, H3-3B, RPL34, PTGS1, ANXA4, HIPK3, C1GALT1, CEP78, PIK3IP1, NASP, PEX1, RASSF5, CTCF, PROCR, LMAN1, RYR2, VCL, VIM, CBX6, BARD1, MYL12A, FRY, LTAP1, MEF2C, LITAF, RUNX1, ST13, HECA, KAT6B, NFATC3, KRT1, IPO7, GLUL, ASAH1, TGFBR2, ARHGAP25, SIGLEC6, PHF20L1, TRIO, TNFSF10, MAPK1, LCP2, FBXL5, SEPTIN7, CRYZ, SLC45A3, PRKRA, DDAH2, SLC43A3, CD9, CD82, CHURC1, CPM, SLC2A3, HDLBP, SLC8A1, DDX17, OARD1, CD200R1, ARHGDIB, PRKX, CCNG2, RBM8A, MEMO1, HS3ST1, NDUFS1, MAVS, SMC1A, CLN5, OSBPL8, VWA5A, TBC1D5, CBL, ADA2, EGR1, CD99, LAPTM4A, SH3BGRL3, SMC2, BHLHE40, MGAT4C, RACK1, SMC3, HLA-B, RIC8B, PRDX6, HLA-DRA, ARF4, PIK3C2B, RPL7A, DISC1, TMBIM1, ZMAT2, PDK1, MAGI2, NHERF1, HSPA8, GATA2, TAF1, CADPS, PALB2, ERLIN2, ENPP3, CLEC2D, SERPINB13, EIF4G2, ADRB2, DENND4C, PSMD11, TPSAB1, CEP85L, PFN1, C12orf57, HLA-DRB1, APLP2, SLAIN2, CALM2, PDE3A, FOS, STAT1, TAP1, RAB7A, BCL11B, ZFR, CDC42, MBNL2, MAP1LC3B, ALAS1, KMT2A, CAPNS1, FLRT2, SAMHD1, SERPINB6, ITGAM, RAD23B, HNRNPK, MANEA, CPEB3
